Paper: PMC9270577 (part 2 of 2)
Gene lists read by software from the paper's tables and supplementary files (Rummagene). Names were converted to human gene symbols, whatever the organism studied; row order is not kept.

Column: CTM2-12-e932-s001.xlsx-LINC00294_1-Unnamed_1
Caption: genes and performed pathway enrichment analysis to understand the biological functions of the genes (**File S7**)  FileS7  Click here for additional data file
Genes (276): HOXD8, POU3F1, HMBOX1, TFAP2E, HES5, LHX6, RAX2, TBX4, ATOH7, TCF3, NKX6-3, SMAD3, POU4F3, ZBTB7A, GSC2, LHX9, MAX, NR2C1, LBX2, EMX1, PBX3, HOXA7, TFE3, NFATC1, ARNT2, OTX2, HIF1A, TFEC, MYOD1, NFYB, RORC, MSX1, YY2, ETV6, RUNX2, FEV, ZBTB7B, USF2, HEY1, SOX8, CREB1, ESX1, OVOL2, SNAI2, TFAP2C, FERD3L, MYB, PITX2, KLF9, MEIS2, HOXA2, NFIX, BSX, CEBPB, PITX3, KLF5, POU5F1, PAX4, SOX18, RUNX3, KLF4, HOXB2, E2F2, UNCX, NKX2-2, TEAD3, LHX1, TBX2, ZBTB7C, KLF6, ETV1, ZBTB6, KLF10, USF1, ISL2, KLF3, MEF2C, NKX6-1, SREBF1, VSX1, MNX1, RORB, GBX1, SOX4, MEOX1, EN2, MSGN1, NHLH1, MEIS3, E2F1, MYC, ERG, ELF1, SOX9, IRF1, NFATC2, HOXA1, POU2F1, MLXIPL, NKX2-5, HOXA9, HES7, DPRX, HIC2, NR2F2, NFAT5, SREBF2, LHX2, ERF, ETS2, RFX3, E2F4, HOXB5, THAP1, TFAP2B, BARX2, HESX1, VENTX, HOXD4, VAX1, NR4A2, HES1, YY1, SP8, SNAI1, HOXB4, TCF4, POU6F2, TFAP4, GFI1, ZNF263, NEUROD1, TEAD2, MIXL1, TLX2, SRY, EOMES, ZNF354C, CEBPE, PITX1, RAX, KLF11, ZNF384, EVX2, TCFL5, TBX3, VDR, SP9, OTX1, NFATC4, DUXA, MYF5, ZBTB12, TBX21, FOXH1, KLF2, VSX2, RORA, NKX2-8, TFAP2A, GSX1, CLOCK, NOTO, TEAD4, DLX6, POU5F1B, FIGLA, EMX2, RHOXF1, GRHL1, DLX5, NFIC, RFX7, HNF4G, SMAD5, E2F6, LMX1A, PRRX2, POU2F2, KLF15, TFDP1, BARX1, ZEB1, NFATC3, GSC, ZKSCAN5, TCF7L2, LHX5, DMRTC2, STAT3, LIN54, ELF3, TBX6, DRGX, SOX13, MNT, ALX3, HOXC10, SOX2, ETV5, BARHL1, DMRT3, ELK4, RUNX1, BARHL2, HOXC8, MGA, MSX2, ASCL1, MEOX2, CEBPG, FOS, MITF, NR2F1, SOX15, SOHLH2, ETS1, ZNF460, GATA3, MZF1, ARGFX, NR5A1, DMRTA2, MLX, TFCP2, EN1, HOXB8, PHOX2A, SNAI3, HLTF, ATF2, HEY2, FOXL1, HOXB3, EVX1, ELF5, HNF4A, PRRX1, TBR1, HOXA10, BHLHE41, HOXA6, RFX1, VAX2, ELK3, SHOX, BHLHE40, TBX5, PKNOX1, HES6, HOXA4, HOXA5, MYOG, ISX, GBX2, ZNF24, JUN, HOXC4, MYCN, HOXD9, TFEB, NKX6-2, RBPJ, SOX10, GSX2, MSANTD3, HOXB6, SOX14, PDX1, HOXD3, POU4F1, MEF2A, HES2, MEIS1, NKX2-3, CTCFL

Column: CTM2-12-e932-s001.xlsx-Filtered_TFs_RepElm_wise-Additional_File_7_List_of_unique_TFBS_for_each_class_of_repeat_elements
Caption: genes and performed pathway enrichment analysis to understand the biological functions of the genes (**File S7**)  FileS7  Click here for additional data file
Genes (435): NR1I3, SOX13, KLF11, GSX1, PHOX2B, PAX3, NFATC4, POU2F2, HOXB2, CEBPB, NR2C2, CDX1, BARX1, ZBTB33, HOXC11, IRF1, PAX1, ESR2, FOXO3, NOTO, EGR1, BHLHE40, ZBTB18, ZNF148, ETV4, VDR, GATA2, TBX5, FOXD1, OLIG3, HOXA6, ZIC3, DMRTA2, SOX2, ZBTB7B, CEBPD, ZNF341, PAX7, LBX2, TFE3, NR3C2, HOXA7, ZBTB6, CEBPE, MLX, BARHL2, LHX9, INSM1, DLX5, NFATC3, HOXB5, LIN54, PBX2, PBX3, KLF16, RAX2, SCRT2, POU5F1B, GSC, DRGX, FOXA1, ZNF135, EN1, TEAD1, TBX20, LHX1, HOXA1, MEF2A, NFIC, MSX2, HOXA5, ELF5, TGIF1, HEY2, USF2, POU6F2, BARX2, ZNF449, IRF6, FOXK2, MYOG, RFX7, MAX, HIC2, ZNF460, VENTX, HIF1A, TGIF2LX, SHOX, NKX2-5, CREB1, NR5A1, KLF15, JDP2, ZSCAN4, NR4A2, EVX2, TBX18, MGA, SNAI2, NR2C1, PKNOX2, CUX1, CREB3L4, ESX1, ZBTB26, TLX2, SP2, MAFG, CLOCK, HES7, FOXA2, HOXC13, ZNF384, FOXI1, TCF7L2, MAZ, FOSL2, RUNX3, TBX4, ESRRA, MEIS1, GSC2, NKX6-1, SREBF1, FOXG1, ERF, MYB, POU3F1, SP1, NKX2-8, USF1, PAX5, HOXB7, RARA, KLF3, FOXP3, NFATC2, TCF7, SNAI1, SOX8, HOXD3, HOXD11, PRDM1, GCM1, RUNX1, SOX15, NFIA, PDX1, NFYC, E2F6, LMX1B, HNF4G, POU5F1, ASCL1, MYCN, TFDP1, JUND, HLTF, SREBF2, SRY, TBR1, TFEB, NFIX, HOXA4, MSGN1, RFX3, HES5, ETV5, ISX, NFKB2, TBX1, SPDEF, CDX4, SOHLH2, KLF5, OTX2, GLIS2, TFEC, KLF14, DUXA, DMRT3, TBX3, SOX4, PRRX1, GATA4, TCF4, NKX2-3, FOXP1, BACH1, MYC, ZBTB32, RAX, HOXB9, MEOX2, NR2F2, JUN, POU3F2, E2F4, FOXO6, TFAP2A, SCRT1, GATA3, UNCX, GRHL2, BACH2, MEOX1, NEUROD1, NFAT5, HEY1, KLF6, KLF9, TBP, PAX9, PAX4, MAFF, BATF, MLXIPL, ESRRB, ZIC1, ETV6, RELB, BSX, ARNT2, ZFP42, ZNF354C, MYF6, HES2, EMX1, GBX2, HOXC8, VAX2, HES1, ATOH7, GATA6, MYF5, ELF3, NR1H4, REL, RUNX2, HNF4A, PRDM4, HESX1, DPRX, EMX2, TFAP2C, VSX1, BHLHE41, NKX6-2, HOXB8, CTCFL, NRL, MYOD1, POU6F1, NFYA, FOXD2, PROX1, FOXO4, HOXA10, FOXE1, MEIS2, POU2F3, PRRX2, RBPJ, FOXF2, SOX14, ETV1, FOXC1, KLF13, TCF3, HOXA9, DUX4, ZBTB14, YY2, GATA5, PHOX2A, POU4F3, NR6A1, GABPA, ERG, EN2, ZNF263, TEAD3, PITX3, TFAP4, ISL2, SP9, KLF2, MSX1, TWIST1, MNT, IRF7, TGIF2, JUNB, POU4F1, GMEB2, HOXB13, FOSL1, RFX1, FOXN3, ZEB1, HOXC4, TBX6, ZNF75D, FOXL1, HOXC9, FERD3L, OSR2, MSANTD3, MAFK, HES6, HOXD4, TFAP2B, THAP1, SPIB, TCF7L1, ELK4, FOXC2, FOS, SIX1, ZBTB7C, CTCF, DLX6, RORC, STAT3, MEF2C, PITX1, GLI2, NFKB1, ZBTB12, SOX9, HOXA13, SP4, HOXD12, TEAD4, EGR4, ELF1, HOXD9, LBX1, SP8, HOXB6, MXI1, TCFL5, NFATC1, ZBTB7A, NR4A1, GATA1, NFYB, PITX2, GFI1, SOX18, SIX2, HOXC10, THRB, HOXB3, NEUROD2, LHX5, CEBPA, ZIC5, DMRTC2, MEIS3, PKNOX1, TEAD2, YY1, LHX2, RORA, GRHL1, VEZF1, KLF4, ETV2, MNX1, OSR1, IRF2, KLF10, HOXD8, HOXD10, CEBPG, EHF, NR2F1, POU2F1, RORB, RELA, FOXB1, MZF1, SP3, MIXL1, TGIF2LY, GBX1, CDX2, NHLH1, GLI3, ZNF317, ZIC4, NKX2-2, SOX10, SMAD3, EOMES, MITF, FOXA3, HAND2, ATF2, IKZF1, RHOXF1, TBX21, E2F2, VSX2, FOXP2, GCM2, HOXB4, NKX6-3, TBX15, SNAI3, FOXH1, VAX1, LMX1A, SPIC, HOXA2, BATF3, PROP1, LHX6, TFAP2E, CUX2, GSX2, SMAD5, ETS1, FIGLA, HMBOX1, BARHL1, E2F1, TBX2, OTX1, FOXK1, ALX3, EVX1, ARGFX

Column: CTM2-12-e932-s001.xlsx-Filtered_TFs_RepElm_wise-Unnamed_1
Caption: genes and performed pathway enrichment analysis to understand the biological functions of the genes (**File S7**)  FileS7  Click here for additional data file
Genes (274): INSM1, PRDM1, ELK4, HOXB2, FOXA2, SNAI2, ETV1, ZBTB7C, HOXC4, FOXI1, MYC, IRF1, GABPA, PAX4, VENTX, HOXC8, PRRX1, TFAP2E, FOXD2, TFEB, VAX1, PRRX2, CEBPD, PDX1, YY1, NFATC1, SOX2, GMEB2, FOXA3, NOTO, FOXC1, SOX18, FOXO3, FOXK1, ISX, HOXA7, ETV6, TCF7L2, DMRT3, VSX1, USF2, TCF4, MIXL1, FOXO6, NKX6-2, GSX1, DRGX, HOXB4, ZNF75D, HIF1A, SOX15, HES2, SNAI1, OTX1, VEZF1, TCF3, SOX10, TEAD1, PRDM4, ETS1, LHX1, CREB3, DLX5, HMBOX1, GATA3, CLOCK, MEIS2, FOXO4, HIC2, NKX2-8, TBX4, POU5F1B, RHOXF1, PITX2, SHOX, MSGN1, ARGFX, ISL2, KLF3, NRL, NR1H4, SCRT2, MLX, ELF5, HOXB3, REL, NFATC3, HOXA9, HAND2, GBX1, BHLHE41, HLTF, HOXD3, HNF4G, ZNF449, TBX3, ZKSCAN1, ZNF354C, MYOD1, SOX8, TEAD3, MAX, RBPJ, NFAT5, MNX1, EN2, FIGLA, NKX6-1, CREB3L1, ZNF263, KLF6, SRY, ZBTB26, EN1, MNT, MSX2, ZNF384, SPIC, NFIX, HOXA6, DMRTA2, SOX9, NR2C1, EHF, MEOX2, SP8, ATOH7, NR5A1, PITX1, KLF2, TBX15, RORC, STAT1, VDR, EVX2, NFATC4, KLF9, UNCX, NEUROD1, ETV2, GBX2, CEBPA, KLF16, RFX7, REST, ESX1, BHLHE40, ZNF148, HOXD11, EOMES, MAFG, TGIF2LY, MAZ, LBX1, HOXA10, NFIC, HOXB6, ERG, ASCL1, SP9, EMX1, CTCFL, ZKSCAN5, MSANTD3, STAT3, SREBF2, RELA, ARNT2, ZNF135, USF1, FOXP1, LBX2, SOX13, FOXL1, LHX9, GSC2, EVX1, RAX, BARHL2, FOXP3, GCM2, NR4A2, HOXA5, GSC, RFX1, ETV4, TLX2, MEIS3, MZF1, OSR2, NKX6-3, SNAI3, THAP1, FOXC2, LHX2, RELB, FOXH1, LHX5, TGIF2LX, SP3, NR2F1, GATA1, BARHL1, BSX, MLXIPL, HEY2, MXI1, KLF5, HESX1, KLF11, TFEC, EMX2, CEBPE, BARX1, CEBPB, MYCN, GRHL2, TBX18, ALX3, KLF10, HOXC10, TBR1, RUNX1, TFE3, VSX2, HES1, ELF3, ZBTB7A, RUNX2, HEY1, FOXE1, MAFF, NFATC2, CREB3L4, IKZF1, GSX2, HSF4, HOXD4, RAX2, NR2F2, NR1D1, E2F6, NR1D2, PLAGL2, RORA, RUNX3, SOHLH2, MEIS1, ZEB1, FOXD1, TEAD2, FOXP2, RORB, SOX4, ELF1, TEAD4, KLF17, ERF, TWIST1, ETV5, TBX2, LIN54, POU3F1, HOXD8, DLX6, KLF4, FOXB1, FOXA1, MSX1, MITF, TBX6, PITX3, HOXB8, TBX5

Column: CTM2-12-e932-s001.xlsx-Filtered_TFs_RepElm_wise-Unnamed_2
Caption: genes and performed pathway enrichment analysis to understand the biological functions of the genes (**File S7**)  FileS7  Click here for additional data file
Genes (308): VAX1, IKZF1, OTX2, SMAD5, GRHL1, NR4A1, IRF5, TBX19, TFAP2E, HOXB6, HOXC13, POU5F1B, FOXA3, ETS2, MEOX1, TBX6, HOXD9, FOXD2, RFX7, FEV, ZNF354C, VENTX, LHX6, HIC2, CEBPE, HOXD8, BARX2, LHX1, HOXC9, ARGFX, TFE3, GSC, SOX18, IRF8, THAP1, LHX5, OTX1, CTCFL, IRF1, BARHL1, FOXB1, ETV2, SREBF2, DUXA, KLF4, ZNF384, LBX2, DMRTC2, SNAI1, LMX1A, SOX13, TBX21, HOXD12, MSANTD3, GABPA, GCM2, LIN54, POU3F1, MEIS3, NKX6-3, NFIX, TEAD1, VSX2, FOXN3, TBXT, ELF5, FOXI1, RUNX3, DMRTA2, RORA, RUNX2, GMEB2, DPRX, ERF, RBPJ, CEBPD, NR5A1, HOXB2, ZBTB32, NOTO, TCF4, HOXA1, TCF7L2, NKX2-8, NR1H4, HMBOX1, ZNF341, PRDM4, DMRT3, NR4A2, HAND2, HLTF, HOXC11, ATOH7, POU4F1, HOXC10, FOXO3, MAFK, TEAD2, NR2C1, SMAD3, YY1, E2F2, PRDM1, BARX1, ZNF24, TBX3, ELF1, TFEB, ZBTB7C, EHF, GSX2, EVX2, JUN, ISL2, RUNX1, POU4F3, GCM1, PRRX2, HOXB8, NFATC2, FOXC2, POU5F1, FOXA2, HOXB4, NKX6-1, SNAI3, HOXC12, EN2, ETV6, NKX6-2, JUNB, FOSL2, ASCL1, ETV1, BARHL2, SOX2, HOXA4, FOXC1, MYB, FOXK1, ELK4, FOXP2, TBX4, ATF2, FERD3L, TWIST1, SIX2, HOXA5, ERG, NEUROD1, MEF2C, CEBPA, GATA2, NFATC1, GSC2, MSX1, NFYB, FOXE1, NHLH1, POU6F2, RAX, PLAGL2, HOXA10, CEBPB, SOX4, HOXC4, TFAP2C, TBX5, POU2F1, MEOX2, PAX4, NR2F1, TBX2, MEIS1, KLF5, HIF1A, MGA, FOXA1, STAT3, HOXC8, SOX14, RORC, ESRRA, ELF3, SREBF1, TCF3, TFAP2B, TFAP4, CDX2, VAX2, LHX9, PITX1, HOXA6, GBX1, ZBTB7A, GATA3, ALX3, RHOXF1, EMX2, JUND, MNX1, USF2, SPI1, SPIC, HESX1, ZBTB7B, ETV5, EOMES, RORB, HOXA7, ISX, LBX1, GBX2, NFATC3, CDX4, PITX2, FOXO4, MSX2, VDR, GFI1, SOX10, DLX6, ELK3, SNAI2, FOS, SOX8, MSGN1, GATA5, PITX3, GSX1, CREB3L4, NR2F2, UNCX, HOXD3, MIXL1, DLX5, FOXP1, HOXD11, NKX2-3, SOX9, EVX1, BACH1, CDX1, HOXA2, USF1, MZF1, HOXA9, KLF6, MYF5, FOXH1, TLX2, HOXB5, LHX2, EMX1, NKX2-2, SRY, NFAT5, HOXD4, TBP, TFCP2, NKX2-5, SPIB, FOSL1, MXI1, DRGX, TEAD4, FIGLA, KLF2, ETS1, FOXP3, POU2F2, NFATC4, ESX1, IRF6, EN1, HOXD10, OSR2, BSX, HOXB9, ZKSCAN5, MYOG, OVOL2, FOXL1, TEAD3, PRRX1, HOXB3, VSX1, MEIS2, PDX1, ETV4, BATF3, SHOX, MYOD1, FOXD1, TBX18, BATF, GATA1, SOX15, ZBTB18, ZEB1, ZBTB26, ZNF135, TBR1, RAX2, ZNF263, HOXB13, RELB

Column: CTM2-12-e932-s001.xlsx-Filtered_TFs_RepElm_wise-Unnamed_3
Caption: genes and performed pathway enrichment analysis to understand the biological functions of the genes (**File S7**)  FileS7  Click here for additional data file
Genes (436): YY2, MYC, LHX1, POU3F1, ZNF382, ZBTB7A, HOXA9, TCF4, GSC2, ESR2, MAX, NHLH1, BARHL1, BARX2, NEUROG2, HIF1A, VDR, ATOH7, MXI1, ZNF341, FOXL1, MEOX1, POU2F2, JUN, SOX4, SPIC, SIX1, TBX15, POU3F2, ZBTB18, TFAP2C, PITX1, PITX2, FOXG1, CEBPD, HOXA10, OTX1, SREBF2, OLIG2, ZFP42, LHX5, CEBPA, ATF2, GSX2, SRY, SMAD5, ARGFX, LHX6, IKZF1, HNF1B, ZEB1, MAZ, IRF6, HOXA7, MIXL1, FOXH1, HOXD3, ZNF274, MYBL1, KLF4, MSGN1, FOXO6, TBX2, PAX4, ETV4, BATF, POU1F1, TEAD3, FOXA3, ZBTB7B, PAX3, NFAT5, PAX7, TBX3, EMX1, DMRT3, EGR1, HOXA1, LMX1A, HOXB5, NFATC4, KLF5, CDX2, BSX, BHLHE40, KLF16, NR2C1, FOXK2, NR5A1, GSC, DRGX, MLX, POU4F3, RORC, SOX15, GATA1, PDX1, OLIG1, MAFF, SREBF1, CREB3L4, LHX2, DPRX, TFAP2E, HIC2, EVX2, ELF1, USF1, LBX2, NR4A2, FOXD2, HOXA13, POU3F4, TBX6, RORB, BARX1, ELF4, ATF4, STAT3, FOXO4, FIGLA, NFYA, MYF5, CDX1, ETV1, RFX3, RBPJ, ONECUT3, OVOL2, PRDM4, BARHL2, SPIB, NR1D1, MEIS1, UNCX, ALX3, GABPA, VAX1, HSF1, ERG, FOXA2, ELK4, TLX2, HSF2, ELF3, MYB, SMAD3, RHOXF1, ETV5, HOXB2, HOXB6, GATA4, HOXD8, ESX1, GATA6, MNT, HSF4, PRDM1, SIX2, ONECUT1, ETS1, SOX12, POU6F1, GLI3, FOS, FOXP1, PITX3, TWIST1, ZNF384, NKX2-8, ASCL1, RORA, RELB, ZNF449, ESRRB, HOXA2, ISL2, ZKSCAN1, OTX2, NFYC, CEBPE, HOXB8, PKNOX1, FOXB1, OLIG3, SOX14, VENTX, HEY2, HMBOX1, HOXB4, ZSCAN29, LHX9, BATF3, CREB1, HOXC9, ELK3, POU2F1, EN1, HES2, NFIA, EN2, MEOX2, ONECUT2, OSR2, GATA5, SP9, NR2F1, GATA3, IRF2, KLF9, HOXA6, ZBTB26, MNX1, SNAI2, TFAP4, PLAGL2, POU5F1, HOXA5, TFCP2, SP8, FOXN3, MEIS2, HOXD9, MSX1, REL, TBX20, BHLHE22, MYCN, TFEC, E2F6, MEF2C, PHOX2A, FOXK1, PRRX2, GSX1, SOHLH2, SCRT1, VSX2, ELF5, TBXT, MSANTD3, FOXO3, ZKSCAN5, HAND2, LBX1, HES5, YY1, ZBTB12, GFI1, EHF, SCRT2, SOX2, NOTO, MEF2D, TBX21, NFATC1, BHLHE41, NKX6-1, DLX5, NR1H4, MITF, NFYB, NKX6-2, MGA, GCM2, TCF7L2, CUX2, SOX10, NRL, RFX1, NFATC3, RUNX2, ETV6, ZNF148, HOXD10, ZNF652, SHOX, TCFL5, NEUROG1, MSX2, PBX1, IRF7, LEF1, GBX2, HOXA4, HNF4A, RUNX1, MAFA, GRHL2, NKX6-3, STAT1, ZBTB7C, MLXIPL, NR1I3, HNF1A, SNAI3, HLTF, RELA, DBP, HOXD4, RAX, TEAD4, NR4A1, OSR1, ELF2, POU4F1, NEUROD1, FOXP2, LMX1B, ZNF460, TBP, GBX1, BHLHE23, ETV3, ERF, HESX1, HOXB13, TEAD2, HOXC4, FOXA1, VSX1, ZBTB32, GLI2, ZNF740, ZNF282, MEIS3, NR2F2, HNF4G, MZF1, SOX8, CUX1, FOXE1, MAFG, TFAP2B, ZBTB6, SOX9, KLF10, TBX1, DMRTA2, CLOCK, FOXC1, GRHL1, NKX2-2, TBX5, HES1, GCM1, MYOG, VEZF1, EOMES, VAX2, RUNX3, FOXC2, CEBPB, POU3F3, RAX2, MAF, PBX2, PROP1, NKX2-5, SOX18, DUX4, FOXI1, TEAD1, ZFP57, NFIX, ZIC4, ZNF317, HOXB9, FOXD1, MEF2A, SNAI1, HOXC13, HOXB3, ZNF354C, DLX6, CEBPG, GMEB2, NKX2-3, MEF2B, POU2F3, HOXC11, KLF6, HOXC12, HOXC8, KLF2, SPI1, ZNF263, RFX7, FOXP3, ZNF682, TBX4, HOXD13, HEY1, TCF3, CDX4, NFIC, PHOX2B, MYF6, TEF, ESRRA, TFEB, SOX13, TBX18, DMRTC2, HES6, NEUROD2, FEV, ISX, BCL6, MYOD1, MSC, TFE3, TBR1, USF2, POU5F1B, HOXD12, HOXB7, EMX2, PRRX1, IRF1, THAP1, EVX1, TFAP2A, TCF7, HOXC10, TCF7L1, GATA2, POU6F2, DUXA, ARNT2, FOXF2, ZNF75D, HOXD11, ELK1, NFATC2, LIN54

Column: CTM2-12-e932-s001.xlsx-Filtered_TFs_RepElm_wise-Unnamed_4
Caption: genes and performed pathway enrichment analysis to understand the biological functions of the genes (**File S7**)  FileS7  Click here for additional data file
Genes (104): GATA2, NKX6-3, GSX1, TBX2, FOXO4, RFX7, OTX1, STAT1, HOXB3, MEIS3, ZNF384, HOXB8, NFATC4, RBPJ, HOXB4, NR1I3, BARHL1, HOXB5, HIC2, STAT3, VDR, FOXF2, FOXP3, HOXA10, GSC, FOXK1, TBX5, ALX3, NOTO, EVX1, LHX1, NKX6-2, HOXB6, NFATC3, HOXD4, FOXO6, KLF6, MEIS1, FOXI1, HOXC8, GATA5, HOXA2, EMX2, PITX3, EN2, GSX2, GATA3, MIXL1, FOXP1, FOXK2, DRGX, NKX2-3, HLTF, HOXA4, SHOX, VSX1, RHOXF1, PRRX1, HOXA7, EVX2, FOXA3, FOXP2, PDX1, HOXA6, DMRTA2, NKX6-1, MEOX1, LBX2, TBX6, FOXG1, ESX1, HOXD3, HOXC4, DLX6, TBP, NFIX, RAX2, HOXB2, VAX1, UNCX, FOXL1, ZNF354C, NKX2-8, TBX3, PITX1, LHX6, EN1, BARHL2, VAX2, LBX1, NKX2-5, BSX, HOXA5, THAP1, HOXA1, HOXD8, NFAT5, FOXD1, MEOX2, BARX1, MNX1, GSC2, HOXB7, NFATC1

Column: CTM2-12-e932-s010.xlsx-mild_mod-Additional_file_3_List_of_differentially_expressed_genes_present_in_lncRNA-miRNA-mRNA_interaction_network_from_mild_vs_moderate_comparison_group
Caption: analysis of study cohort in conjunction with LncRNA–miRNA–mRNA interaction network, highlight heightened inflammatory response (**Files S3–S**)  FileS3  Click here for additional data file
Genes (164): OSTM1, ITGB8, RDH11, RNF6, SMC1A, CASP5, RBBP4, ZNF440, SECISBP2L, SLC25A25, CD47, FAS, ZNF844, UQCRB, EN2, PLPP3, ZNF460, PEG10, TBL1XR1, ZNF268, ARHGAP12, MAPK1, PKM, VCL, NCKAP1, SLC7A5, GTPBP2, PTPRJ, THBS1, PURA, PLEKHA1, RAB11B, HIF1A, NFAT5, EPHX2, NUFIP2, DIAPH1, RPS7, TMEM63A, STAG2, GXYLT1, CRK, AIRE, NFIC, TAF1D, PDCD4, RPL13A, HSPA4L, CD44, TRIM33, RUFY2, RPRD2, PARP1, SHISA6, SUGT1, ETS1, FAM168A, NPM3, KLHL42, GSK3B, SOD2, TNPO1, BMI1, LACTB, KLHL15, RAP1B, CALM3, ZFHX3, CBX4, RPS6KA3, LBR, DMD, VAV3, ATIC, AGO2, CELF1, AKT2, KPNA4, PTPN14, PFKFB2, GPBP1L1, IGFBP5, TCERG1, SFRP1, ZNF829, PTBP3, NCOA3, IFT54, ORAI2, UBE2V2, SARAF, PIKFYVE, ARL6IP1, EIF4A2, ATM, AKT1, N4BP1, PTEN, EZH2, CDKN1A, OSBPL3, CSNK1A1, SRSF11, ETF1, HMGB1, ZNF84, SALL1, DAZAP2, BCL2, HNRNPC, TMEM170A, BACH2, CD2AP, SMAD3, YOD1, VEGFA, DBT, CREB5, YWHAQ, IRF2BP2, CAPNS1, KLK2, EIF1AX, YWHAZ, LDLR, PMAIP1, HSPA8, RAB22A, MDM2, FAM120AOS, TNRC6B, ACTB, FPR1, XBP1, CCNG1, SOX5, TMEM33, KLHL27, IGF1R, CDK4, ARID5B, DDX6, CFAP65, CASP8, BTG2, MTDH, WIPI2, WEE1, ZBTB20, HMGB2, KLHL7, ANGEL1, FKBP5, TRAF7, INIP, LPP, CDK6, MYC, MDM4, ZNF667, UBE2G1, MAD2L1, GNAS, SMAD7

Column: CTM2-12-e932-s010.xlsx-mild_sev-Additional_file_3_List_of_differentially_expressed_genes_present_in_lncRNA-miRNA-mRNA_interaction_network_from_mild_vs_severe_comparison_group
Caption: analysis of study cohort in conjunction with LncRNA–miRNA–mRNA interaction network, highlight heightened inflammatory response (**Files S3–S**)  FileS3  Click here for additional data file
Genes (15): ABL2, FGF2, HIF1A, BDNF, AKT1, CDK6, TOR2A, CD274, IGF1R, FOXK1, SLC7A5, APP, CCND1, ZNF426, RUNX1T1

Column: CTM2-12-e932-s010.xlsx-mild_dead-Additional_file_3_List_of_differentially_expressed_genes_present_in_lncRNA-miRNA-mRNA_interaction_network_from_mild_vs_mortality_comparison_group
Caption: analysis of study cohort in conjunction with LncRNA–miRNA–mRNA interaction network, highlight heightened inflammatory response (**Files S3–S**)  FileS3  Click here for additional data file
Genes (41): TGFBR3, RPL13A, CPOX, TBL1XR1, GFRA1, CDKN1A, GSK3B, BUB1, VEGFA, MYO10, MBNL1, KPNA1, ZNF12, ADCY9, FOXL1, NCOA3, HMGA2, ATIC, ATM, DNAJC10, MRPL19, BMPR2, CRLS1, EPHX2, ACYP1, YOD1, SP4, SOD2, CSNK1A1, ZNF440, ZNF107, CHMP2B, ZNF829, PHC3, GFPT1, CDK6, SNRPD3, RPS4X, ADAM17, DPYSL2, SUGT1

Column: CTM2-12-e932-s010.xlsx-mod_sev-Additional_file_3_List_of_differentially_expressed_genes_present_in_lncRNA-miRNA-mRNA_interaction_network_from_severe_vs_moderate_comparison_group
Caption: analysis of study cohort in conjunction with LncRNA–miRNA–mRNA interaction network, highlight heightened inflammatory response (**Files S3–S**)  FileS3  Click here for additional data file
Genes (44): MAPK1, TBL1XR1, BAZ2A, YWHAZ, NFAT5, DFFA, BTF3L4, CAPN15, TRAPPC2, MAPKAPK5, ETF1, ELAVL2, CRISPLD2, NUFIP2, THAP1, TMEM127, ARPP19, SKIL, POFUT1, ASB16, KCNK6, ZBTB18, KIF6, ORAI2, NRIP3, HIF1A, SGTB, CDK6, FKBP14, CDKN1A, MKNK2, NFIB, DCTN5, MSMO1, SAMD4B, CCND1, SHOC2, HSPA4L, TFDP2, PIKFYVE, BTG3, KIAA0513, PDE4C, MLLT1

Column: CTM2-12-e932-s010.xlsx-rec_dead-Additional_file_3_List_of_differentially_expressed_genes_present_in_lncRNA-miRNA-mRNA_interaction_network_from_recovered_vs_mortality_comparison_group
Caption: analysis of study cohort in conjunction with LncRNA–miRNA–mRNA interaction network, highlight heightened inflammatory response (**Files S3–S**)  FileS3  Click here for additional data file
Genes (24): GFPT1, FADS1, FPR1, SUGT1, CCT5, HNRNPA1, PACS1, SLC39A9, EPHX2, CDKN1A, DBT, DAZAP2, E2F6, GSK3B, ALDOA, ATM, ARPP19, ARF1, YOD1, CDK6, CDC50B, METTL21A, GPBP1L1, ACTB

Column: CTM2-12-e932-s010.xlsx-interaction-Additional_file_3_List_showing_lncRNA-miRNA-mRNA_interaction_obtained_from_miRTarBase_and_miRNet_database
Caption: analysis of study cohort in conjunction with LncRNA–miRNA–mRNA interaction network, highlight heightened inflammatory response (**Files S3–S**)  FileS3  Click here for additional data file
Genes (29): HNRNPC, WIPI2, ARID5B, ARHGAP12, IGF1R, HSPA8, CCND1, TCERG1, MAD2L1, CALM3, CDKN1A, IRF2BP2, DAZAP2, CSNK1A1, ACTB, PMAIP1, WEE1, CD47, PKM, SARAF, CAPNS1, CD2AP, VAV3, TBL1XR1, ETF1, SMAD3, EIF4A2, FKBP5, PDCD4
